Paper: PMC9897882
Source: Rummagene, which extracts columns of genes from supplementary tables. Genes are given as human symbols even where the study used another organism, and not in the table's order.

Column: 12072_2022_Article_10469.nxml--Gene
Caption: associated with liver fat in adults [7] were associated with NAFLD in adolescence (Table **3**)  Association of 22 adult non-alcoholic fatty liver disease associated dmCpGs with steatosis score and NAFLD in adolescenceEstimateSKIDHCR24SARSPHGDHTXNIPSLC7A11SC4MOLCOX6A1P2aLOC100132354aRPS6KA2GARSSLC43A1CPT1AASAMSREBF1SLC9A3R1TBCDZFR2SLC1A5LINC00649aABCG1
Genes (16): SKI, RPS6KA2, ZFR2, NHERF1, CPT1A, PHGDH, MSMO1, SREBF1, SLC7A11, TXNIP, ABCG1, CLMP, DHCR24, SLC1A5, TBCD, SLC43A1
